Paper: PMC3610214 (part 4 of 4)
Source: Rummagene, which extracts columns of genes from supplementary tables. Genes are given as human symbols even where the study used another organism, and not in the table's order.

Column: 2044-5040-3-3-S1.xls-Table_S2-Unnamed_7
Genes (1000): KIF3A, PCDH1, TGS1, TOPORS, NAV3, PTPN23, KMT2E, MYH7, ZNF23, COX11, ITIH5, SMOC2, FDFT1, DCUN1D1, SNX1, SLC3A2, MYBPH, RNF11, DDX23, NUCKS1, GSTP1, AKAP1, RANBP2, FSD2, HSP90AB1, LAMA2, FN1, MACROH2A1, LIMD1, ABRA, OSGEP, EPC1, AP1G1, BIRC6, SF3B1, CDK5RAP2, RPL7L1, PCNT, TEAD1, PRKD3, ZBTB38, KIAA0513, PER1, MMP2, PIAS2, ATP5F1B, RETREG1, RBBP5, CASP8AP2, IGF2R, CEBPZ, AFTPH, MSN, ZNF302, NEK2, TSPYL1, PHF1, TEX2, ZBTB44, POMP, ZFP3, TOP2B, FNDC3A, LZTS2, TAX1BP1, SON, RTRAF, OLFM1, XIRP1, LMNA, AKAP11, ALMS1, ARHGDIB, NCOA5, A2M, RNF123, CPNE1, KALRN, DDX3Y, ASB2, ZNF462, ELOC, KRT17, DROSHA, PLCB4, TFIP11, DENND4B, CAVIN1, NUP133, PRKAR1A, SERPINF1, REPS1, CPLANE1, PDE4DIP, MYOZ3, CUL1, IFT54, HECA, G3BP2, XAB2, XIRP2, MLF2, SLAIN2, EIF5B, MRTO4, GPATCH2L, ZMIZ2, MAPRE1, MYOT, RIDA, FAM120A, PREPL, CLPX, ANKRD23, ACSL3, RASGRF2, UBA6, ASXL1, SNX4, ITGB5, CD164, OLFML2B, LHFPL6, ZNF202, PDS5B, MLF1, POLE2, MORF4L1, SETD6, DIXDC1, KARS1, MYLIP, NPHP3, RBM22, RABGEF1, GPD1, STAC3, RIOK1, WIPF3, ZNF143, CA3, EIF4B, SCMH1, PGM1, ALDOA, ANKRD36B, CD320, IVNS1ABP, MYPN, PGD, IPO7, HMCN1, PGM5, UBE2E1, SKAP2, MLH3, ANKRD50, RBM5, NOTCH3, PEG10, TIMM44, FGD5, OGFOD1, RPF1, SRI, RNF25, RCN2, TPM3, VWA8, SMARCC1, TIAM2, RNF4, EIF3A, TET1, PPIP5K1, SF1, HSPA8, FAM114A1, DLG2, ARAF, HIPK3, ASH2L, CEP70, PDLIM1, COL6A3, ABCF2, RNF41, HECTD1, CLASP2, CMYA5, AFG3L2, HNRNPLL, MYH1, NFKB1, SNAPC3, MYBPC2, TRIM63, PAM, SART3, TRIP12, VHL, GAS7, SLITRK5, ZNF430, ARHGEF6, RRN3, HIVEP2, PLPP5, FHL1, ARIH1, UBL7, C1orf216, SMG1, HEY2, KDM6A, LAMTOR4, EEF1G, GLIS3, PARD3, TSEN15, MYH3, ACTC1, HEY1, NRAP, ARMCX1, NARS1, BCL3, HK1, PSMD7, CLTC, SNX5, PCOLCE, DYSF, INTS4, HOOK3, PPP5C, EPRS1, BEND5, MRFAP1L1, ARRB1, PAX7, PIBF1, ASH1L, P4HA1, PRC1, DTNA, YWHAG, ACYP2, CCDC171, TCF12, RIOK3, APPL1, AMPD1, NFE2L1, CHD2, RICTOR, RCOR3, ATP2A1, NHLRC2, SENP1, TNNT1, ZPR1, FTH1, DCTN1, RPL23A, PCDH9, ACAA2, LGALS3BP, ZBTB1, MACF1, EIF4G2, ZFHX4, CEP170, OSR2, MED13L, PRMT2, CLASP1, ZNF426, PLA2G12A, TTC3, NIPSNAP2, EIF3C, ZNF12, PTCD3, CUL3, CXXC5, WDFY1, ZNF619, TRAPPC2, CHD4, NHERF1, MAP3K7, APEX1, ZBTB40, MADD, SCYL3, MYNN, ESRRG, PSMC1, CDC42BPA, ATRX, NRIP1, MTMR4, CDC123, PTEN, CYB5D1, PACS2, PLA2G6, AGL, LENG8, MLLT3, COPB1, KIF1B, PHF11, DNAJB6, FLRT3, RPL12, FLNC, ANXA2, PSMD1, DCAF6, EHMT2, NHERF2, EIF3L, EXTL3, NOTCH2, STYXL2, PDHB, ILK, PSME3, THAP12, MAP3K5, RPS20, HSPB1, ITPRID2, RPS6KC1, CCNC, DHX29, SATB1, NR2F2, E2F3, KLHL13, NANS, MYO18B, LMOD2, TNFRSF1A, STIP1, NSD2, HNRNPR, DIAPH1, ABTB2, PWWP3A, DTNBP1, NEDD9, CCDC80, PDZD8, VCPIP1, UBR3, RBM12B, NAP1L4, ACTN2, UBA1, SPTAN1, TEAD3, CHORDC1, SYNE1, TINF2, UBC, PCDHB16, PPARA, DNTTIP2, AKAP12, CLIC5, COPG1, GSE1, ITGB1, VAV2, PPHLN1, LMO2, SERPINA3, DZIP1, GATM, ZNF425, PHGDH, HK2, RPL9, ZCCHC7, GPCPD1, DLG5, ZBTB16, RPA3, ZNF264, SDHB, ZNF655, SOS1, UGDH, CRNKL1, CLIP1, MED29, MED12L, CASQ1, SH3GL1, DLGAP4, MCM7, FRMD4A, SETD3, EGLN3, RNF216, PXN, APPL2, PRKAG3, VCL, PSMF1, CAB39, UBQLN1, SDF4, USP9X, PIK3C2A, SUPT6H, KIF5B, FKBP7, HSP90AA1, MBD1, DNAJA3, TNFRSF6B, CDC37, PSMD3, DENND4A, CYTH3, JMJD1C, SPART, PSMC3, METTL9, TOMM70, RECK, HLA-DRB1, RPS15, SYNE2, FKBP15, TNKS2, SRP68, FBN2, SPARCL1, AKAP9, DDX18, COL12A1, ANKRD1, SPTB, GAPDH, DNAJC21, EIF3G, MKRN1, MGA, HEBP2, ZC3H7A, ZNF33A, TRIM22, HSPB3, ABLIM2, CWF19L2, ROCK2, MLLT10, ANKRD26, PEX5, INTS8, RNMT, TNNT3, MED13, TNKS, NCOA4, ECT2, RNF10, LARP4B, BOC, MAD2L2, KPNA4, FUBP1, KANSL1L, SET, ACTN4, ZNF407, ZNF793, CCNB1, COL3A1, TULP3, TTN, UBB, NF2, SSR4, NUP35, ZNF251, THRA, ATP2A3, COL11A1, CSE1L, NRP1, PDLIM3, NFX1, KDM2A, MED14, UACA, ADSL, TBC1D8, ZNF875, DESI1, UXT, RARB, ACADM, RGS12, ZFR, STAG2, TKT, SLMAP, U2AF1, KIF11, ATP2A2, ANO2, LATS2, CKM, ADPGK, SMARCC2, RIC8B, UBE2E3, MYOZ2, KIF27, RNF2, GIT1, NAALADL1, WASF2, PCDH12, RPS11, BTBD1, ABI1, CAMK2A, IGFBP5, SPAG9, ITCH, DLST, MRPS15, AKAP6, PHLDB2, TGFB2, MCL1, CENPC, HDLBP, CIPC, ZNF592, MLX, ANKLE2, FAF1, NPEPPS, SHB, MCRS1, UGP2, ZRANB1, STRADB, PALLD, RPS6, RREB1, PUM3, CCDC141, TCF4, LMCD1, NCOR1, HUWE1, CAND2, KIF1C, RACK1, TLE4, KDM3B, KIAA0408, DUSP12, PARP4, ADAMTS9, ATP5F1D, ACO1, LRPPRC, UHMK1, TAB2, ITGB1BP2, PAF1, PRDX6, FBXO7, ZNF627, OBSCN, GMEB1, FASTKD5, COL1A2, CTNNA1, ERAL1, TRIM24, PLCE1, MYH8, TPM2, HMG20A, ANK2, PTPN11, ROBO1, ADCY3, KLHL5, RABEP1, MYOM3, CEP63, ZNF197, KAT2B, YWHAE, SOS2, PDE3B, HSPA9, EI24, PPP2R5A, VCP, GIT2, HAX1, MYL11, PPP1R27, ZNF223, GORASP2, PLAG1, RABGGTB, MAP7D1, DGKD, PKM, MYF6, FMR1, DNAJB12, TLK2, SORBS1, RSU1, PRDM15, UTP14C, UBQLN2, ATXN1, MAST2, PTPA, SASS6, KTN1, RPS12, EXOC1, TXNDC5, PRPF40A, GPRASP2, KLHL41, ZNF521, TENM4, PIAS3, ZSCAN23, MINDY2, DNAJA2, BNIP2, SAMHD1, MTRES1, FYCO1, PTK2, DCHS1, DUSP18, SLC4A2, ZNF181, SMARCB1, RNF138, MYOG, NAP1L1, GPC3, COL1A1, IMPA2, PAK2, ARHGAP18, KANSL1, ANKFY1, CRIM1, OPTN, MRPS9, CAMSAP2, CBX5, USP34, FAM110A, OSBPL9, TRIP11, SMC1A, ERBIN, MYOM1, WIPF1, ARHGAP21, SEC14L1, NEO1, UPF2, ABLIM1, TAB3, TBCE, PPP1CB, NOSTRIN, PXDN, CTPS1, EIF4A2, ST13, SSR2, SKP1, GON4L, ABCF3, ENO1, CLMN, ACACB, ZNF516, SH3GLB1, ME2, OS9, AFF1, PPP2R5E, COL14A1, SPRED1, HNRNPK, ZMYM2, LRRC2, JAKMIP3, NFIL3, SULF1, ERCC6, YWHAZ, ZMYM4, RNF213, CRYAB, USP1, BIN1, IFIT3, AKTIP, CEP152, ZBTB2, PKN2, GINS2, ACTN3, TRAF6, MEF2C, DACT1, TRIM55, RNF167, PTPN1, EFR3A, ISG20L2, LRP10, GNL3, IGSF21, FAM193A, MXRA7, PEG3, PPP1CC, PIAS1, NOCT, PHF20L1, CHST12, ANKHD1, TPM1, HOOK2, CUL5, FLNB, MKLN1, AGTPBP1, TP53RK, NELFB, LAMTOR5, ZBTB33, FILIP1, DPY30, TPT1, HLA-E, ZNF835, PCGF6, MORF4L2, SH3GLB2, PIK3R4, C1QTNF9, VIM, PKHD1L1, LIMCH1, WASL, WIPF2, AOC3, DCPH1, ANLN, WDR26, FKBP5, ZNF583, REPS2, ARID1B, KRT10, GYG1, TRIO, KIF16B, CAPN2, ZNF644, DNM2, ELF1, TNIP1, ANKRD28, IPO5, TUBA1B, ZNF711, PCM1, UTRN, MAN2A2, GLUL, RYR1, ELAPOR2, CCAR1, HIVEP1, CCDC47, DIP2A, PID1, TDG, IQGAP1, HSPA1B, PYGM, PDCD6IP, SUPT16H, GOLGA3, PPP1R3B, TLN2, ENO3, ASAP1, TAF1, MAZ, HSPB8, PTPN21, DNAJB4, SMAD2, WWP1, SUCLG2, SUPT5H, PLEC, LAMA4, ARCN1, EGR1, SUN2, IGBP1, ZNF41, MESD, SOCS6, USP11, COPS6, CRBN, DSP, JPH1, TACC2, SHTN1, FRMD8, INO80, MBTD1, CLIP4, TRIM54, TBK1, SFPQ, SVIL, TLN1, TUT4, SPTBN1, SMAD4, PSTPIP2, SDCBP, SNX6, CHD8, LONRF3, PSAP, ZNF17, TNNI2, TRIM27, SLC12A6, VIRMA, PSMD11, NEK9, DAAM1, CTNND1, TPRKB, ARMCX2, ZBTB6, LAMA5, AHCYL1, TBC1D4, DHX15, PACSIN3, TBC1D22A, EEF1A1, CPEB4, PRRX1, ZNF160, MTUS1, ROCK1, ACTA1, ARRB2, AOX1, BLOC1S2, TRIM3, MAF, RDX, MZT1, CLK1, KDM5A, GSDME, CTTNBP2, ADAR, ZNF675, F8A1, DNAJC7, ANK3, ATG12, PCCB, REXO1, DMXL2, ZFAT, COG4, KLF10, MYL1, ZFX, DDX17, EXOSC10, MYCBP2, SNAPIN, ACBD3, KPNB1, TRIM38, BRMS1L, GPS2, RPL4, SMAD3, IK, P4HB, TUBGCP3, VPS35, MDM2, NEB, ELP1, VWF, ZMIZ1, UBE3B, GABARAP, GIMAP7, CNOT1, PPP1R7, RPIA, ITGB1BP1, MRFAP1, SMARCAL1, SRP72, TARS1, BCL6, CSRP3, RBM12, TTC19, SEC31A, ADD1, UBR4, PRKDC, ZNF417, AMOT, ZFHX3, PTPRM, MYOM2, LAMC1, FSTL1, XRCC6, SLC35F5, DES, FNDC3B, DST, CCN2, VPS11, PRKG1, ZNF638, PATJ, ATP1A1, HSPG2, SUMO1, WNK1, MTMR14, ZNF623, IL6ST, NDUFS1, PEX1, RRAD, ZNF280D, KDM1A, MYBPC1, CDC42BPB, AKR1C2, LUC7L, SMYD1, CYLD, MYH14, NRDC, RALBP1, CD248, DOCK9, ZNF600, ATXN10, ANKRD46, UBE2I, CCT6A, RSL1D1, DHRS3, SMC2, CCDC69, PHAX

Column: 2044-5040-3-3-S2.xls-Table_S1-Supplementary_Table_2_Comprehensive_bait_and_Y2H_screenings_information
Caption: coordinates refer to the translated products of the nucleotide sequences indicated in Additional file **2**  Additional file 2: Table S2Comprehensive bait and Y2H screenings information. a) Interaction was reciprocally found (A<->B) (b) TTN novex-3 variant was found as prey  Click here for file
Genes (75): SGCD, STRADB, GNL3, ITGB1BP1, TRAPPC2, MYOM2, DYSF, CMYA5, POMP, C1QTNF9, KIF1B, PDLIM3, ASH2L, KLHL41, MLF2, ANKRD1, OPTN, REPS1, ABI1, MYOM1, PTPN11, RRAD, CDC42BPA, TRIM63, PRKD3, EZR, RDX, CSRP3, SGCB, PPP1R7, NAP1L1, MYBPC2, CAPN3, ANKRD28, SNAPIN, AMOT, CLIP4, MYBPC1, TULP3, PPP1R3B, HSPA1B, ENO3, KTN1, CHORDC1, SH3GLB1, BIRC6, TTC19, JPH1, ITGB5, APPL1, RNF167, DNAJB6, DOCK9, SGCG, FBXO32, SGCA, WASL, TP53RK, SERPINA3, CAB39, DNAJB5, ENO1, ATXN1, MAST2, TRIM32, FHL1, TCAP, MYBPH, PYGM, ACO1, AKTIP, ITGB1BP2, LIMS1, CCT6A, LAMTOR5

Column: 2044-5040-3-3-S4.xls-Table_S4-Supplementary_Table_4_Human_diseases_associated_with_the_proteins_of_the_network
Caption: been described as the genetic cause of one or more hereditary NMD (Additional file **4**)  Additional file 4: Table S4Human diseases associated with the proteins of the network. Column A: Gene symbol; Column B: GI number of the bait or prey sequence; Column C: Human genetic conditions associated with the protein; Column D: OMIM number (ND= not defined); Column E: Classification as NMD (Y=yes, N=no); Column F: Classification of NMD according to the Neuromuscular Disorders Online Gene Table (http://www.musclegenetable.fr) 1 Muscular dystrophies, 2 Congenital muscular dystrophies, 3 Congenital myopathies, 4 Distal myopathies, 5 Other myopathies, 6 Myotonic syndromes, 7 Ion channel muscle diseases, 8 Malignant hyperthermia, 9 Metabolic myopathies, 10 Hereditary cardiomyopathies, 11 Congenital myasthenic syndromes, 12 Spinal muscular atrophies, 13 Hereditary ataxia, 14 Hereditary motor and sensory neuropathies, 15 Hereditary paraplegia, 16 Other NMD  Click here for file
Genes (195): VHL, TNNI2, PLA2G6, ANKRD26, ATXN1, GLIS3, KIF1B, ALDOA, TTC19, NDUFS1, ZNF711, CYLD, ITCH, CAPN3, TBCE, MYH14, LRPPRC, RDX, MYH8, MYH3, PRRX1, ACTN4, GLUL, NOTCH3, ZNF41, COG4, KARS1, ALMS1, PEX5, SMAD3, PDHB, ACTN2, MTMR14, PTPN11, TTN, PCNT, TSPYL1, SMARCB1, CRYAB, HSPB3, ATP2A1, SART3, TPM1, HUWE1, PYGM, PRKAR1A, MDM2, RPF1, ACADM, ADD1, KALRN, GATM, CRBN, SAMHD1, FN1, SERPINF1, PGM1, DCTN1, PLEC, SGCD, SGCA, SDHB, OPTN, RANBP2, SYNE2, LAMA4, ACTN3, PSAP, POMP, TNNT3, ARHGEF6, CEP152, COL6A3, ATRX, TNFRSF1A, IGBP1, DTNA, NEB, TNNT1, PTPN1, TOPORS, MYOZ2, SGCB, PHGDH, DES, HSPB1, SYNE1, NCOA4, DSP, MYH7, TPM3, TAB2, ELP1, HAX1, FMR1, ADSL, FKBP5, TRIM32, WNK1, AMPD1, MMP2, FTH1, NPHP3, SMAD4, ZBTB16, GYG1, HSPB8, SLC12A6, MED13L, ANK2, SUMO1, ACTC1, HLA-DRB1, LMNA, ENO3, PALLD, HMCN1, ME2, CDK5RAP2, FLNB, BIN1, MAF, VIM, DNM2, ATP2A2, DTNBP1, NOTCH2, SMC1A, FLNC, ATXN10, TINF2, ZFAT, VCP, CAVIN1, ACTA1, COL1A2, IGF2R, AFG3L2, SPART, MYOT, FHL1, SPRED1, TCAP, COL3A1, TCF4, DIAPH1, KRT10, TRIP11, TRAPPC2, VWF, ERCC6, AKAP9, GSDME, SOS1, PTEN, RYR1, SMARCAL1, PCCB, CSRP3, COL11A1, SERPINA3, LAMA2, A2M, DYSF, HK1, SPTB, RNF213, VCL, TPM2, KRT17, RPIA, MLH3, AGL, MEF2C, FBXO7, ADAR, HSPG2, PRKAG3, PPARA, RETREG1, ZNF644, GPC3, CD320, NF2, SPTAN1, COL1A1, ZFHX3, PEX1, TEAD1, FBN2, SGCG, MYF6, ZNF592, FYCO1, NHERF1
